Source: Rummagene, which extracts columns of genes from supplementary tables. Genes are given as human symbols even where the study used another organism, and not in the table's order.

Genes (10): C12orf57, C2, C3, C4A, C5, C6, C7, C9, PLAC8, SUPT20H
Column: 41598_2023_Article_36691.nxml--Unnamed_3; 41598_2023_Article_36691.pdf-1-Unnamed_1
Caption: Figure **1**  Sampling coordinatesPointsC1C2C3C4C5C6C7C8C9C10C11C12C13C14C15C16

Paper: PMC10272149
